Paper: PMC5652797
Source: Rummagene, which extracts columns of genes from supplementary tables. Genes are given as human symbols even where the study used another organism, and not in the table's order.

Column: oncotarget-08-77515-s002.xlsx-Net-score-variables; oncotarget-08-77515-s003.xlsx-Net-score_-_training_set-Net-score; oncotarget-08-77515-s003.xlsx-Net-score_-_validation_set_1-Net-score; oncotarget-08-77515-s003.xlsx-Net-score_-_validation_set_2-Net-score
Caption: The regression coefficients and name of variables scored by three models are listed in **Supplementary Table 1**
Genes (81): DBN1 GPR52 KRT15 SNAPC5 CCR6 ENC1 STAT5B DNAJC13 MAPRE2 TCF21 NFIB CRYBG2 CCL1 PAX2 KIF20A VPS11 SLC10A1 ATP5F1E NR6A1 ZNF214 SLC26A2 CACNA1S H2AC14 STAU2 BAG4 CARD10 SCMH1 IHH TEX11 SEMG2 H1-10 HCRTR1 ERCC3 ATP10D OSBPL3 SPRR3 AIPL1 FGA MRPL35 GABRB1 CA2 ADD3 COL4A1 ECH1 PDK3 ITIH2 EPB41L1 TOE1 SPTBN2 GABRR1 SLC5A5 CNOT7 SURF2 SIM1 IL20RA HABP2 IL15RA DSG1 PAX7 SIRPB1 BMP8A TRPV4 PSG6 IMPDH2 FGF7 ODF1 MYF5 CYP3A43 SERPINH1 ACTN3 MYL6 IFNA21 KCNN2 EPHB1 DMRT1 WARS2 DNAH9 ARHGEF12 EEF1A2 MLYCD GPR50

Column: oncotarget-08-77515-s002.xlsx-Uni-score-variables; oncotarget-08-77515-s003.xlsx-Uni-score_-_training_set-Uni-score; oncotarget-08-77515-s003.xlsx-Uni-score_-_validation_set_1-Uni-score; oncotarget-08-77515-s003.xlsx-Uni-score_-_validation_set_2-Uni-score
Caption: The regression coefficients and name of variables scored by three models are listed in **Supplementary Table 1**
Genes (42): CENPA SLC16A9 UBE2C CDCA5 NUSAP1 KIF1A KIF4A CD44 CDC45 FOXM1 HMHB1 CTSV RAD51AP1 PIGV TUBB4A RAB3GAP2 TEKT3 LZTFL1 SPDYC PUF60 ZIC2 COL4A1 MKI67 CKAP2L RACGAP1 TMEM125 STAU2 EXO1 TROAP UGT3A2 IFNL1 YWHAZ HJURP PSMB7 CDC20 EIF4EBP1 HS3ST1 CFAP69 IL20RA NCAPG NEIL3 FAM209B

Column: oncotarget-08-77515-s002.xlsx-Enet-score-variables; oncotarget-08-77515-s003.xlsx-Enet-score_-_training_set-Enet-score; oncotarget-08-77515-s003.xlsx-Enet-score_-_validation_set_1-Enet-score; oncotarget-08-77515-s003.xlsx-Enet-score_-_validation_set_2-Enet-score
Caption: The regression coefficients and name of variables scored by three models are listed in **Supplementary Table 1**
Genes (91): OR10Q1 PPP1R36 SLC5A5 LOXHD1 RNF152 SERTM1 KCNN2 LDHAL6B ZNF354B SLC6A18 GPR155 NUP210L DNAH9 MUC15 SURF2 UGT3A2 CCN4 TOMM20L PCDHB7 ODF1 COL4A1 CPNE4 AGBL1 URAD POU5F1B TEKT3 TUBB4A DIPK1C TBX5 SERPINE1 SMC1B NALF2 PHOSPHO1 MC2R OR4K14 SLC7A14 CRISP1 TUBB1 DMXL1 CACNA1S NAP1L2 ACTN3 SYT8 ADGRL2 CMIP TRIM49C HMGB4 PLA2G12B OR52K2 FOXK1 IL20RA IFNA21 NXPE4 CCR6 BTBD17 CRYBG2 H1-10 CLEC3A SLC10A1 SECISBP2L WARS2 TRPM7 SEMG2 ZMIZ1 GABRR1 ZIC2 CGB2 SCMH1 SIRPB1 RAB3GAP2 SPDYC IWS1 LCE2C HMHB1 SPRR3 NTMT1 STAU2 ITIH2 GPR50 OR8U1 NR6A1 SLC26A2 AQP10 ZNF774 EPB41L1 GJD2 DSG1 EEF1A2 MAS1L FGA DEFB134
